Source: Rummagene, which extracts columns of genes from supplementary tables. Genes are given as human symbols even where the study used another organism, and not in the table's order.

Genes (479): SIPA1L1, GAB2, BHLHE40, IL1RN, ARID3A, C2orf80, SIGLEC9, GPR84, ARHGAP24, GPR27, PLSCR1, ISM1, PIK3CG, SLC11A1, PGS1, LIN7A, FGD4, MAFF, GLT1D1, EFCAB12, TLR4, POTEM, ACSL1, BCL6, SLC49A4, ELMO1, RBP7, ASPRV1, TNF, PNPLA1, RNF24, STK17B, LHFPL2, BCL2A1, DHX32, HLX, COP1, H4C4, STT3A, ZNF536, SHKBP1, CTNNB1, DUSP1, SERPINB2, CHIC2, BMX, NFIL3, DNAJC3, RIPK2, ACSM2A, PRKDC, ICAM1, TCIRG1, IRAK3, STS, ARID5A, SLC22A4, PHTF1, PLD4, TBCC, MXD1, NECAB2, FGF20, TMEM38A, VIM, LSMEM1, ADM, AOC2, KCNE3, LRRN1, SF3A2, TSEN34, HSPA6, RGS1, SH3BP5L, REPS2, REM2, CPD, DDIT3, ETS2, CCL20, HRH2, KIAA0319L, ZNF257, SAMSN1, KATNBL1, QPCT, ZNF580, BASP1, H4C8, EIF4E3, IL1R2, PPIF, MPPED2, HSPA1B, SECTM1, INSC, CSRNP1, MGAM, CEACAM4, FRRS1, KIF3C, IMPDH1, B3GNT5, PAQR6, UBE2S, SORT1, WLS, COXFA4L3, RNF19B, G0S2, MTFMT, DPF2, ARHGEF40, CRISPLD2, SCMH1, KCNJ15, DOCK3, IGF2R, EREG, ROPN1L, H2AC19, STEAP4, ZAP70, GK3, PLAUR, H2BC5, SH3GL3, SLC22A1, LMTK1, PLXDC2, TNFRSF1A, CD83, FES, IRAG1, NR4A3, NALF1, SLC2A14, TMCC3, B4GALT5, IL18RAP, CREB5, SRPK1, GADL1, GK, KBTBD11, GALNT14, PPP1R15A, KCNJ2, RBMXL1, PRMT5, H2BC12L, PDE4D, CCL4, FCAR, PLB1, VASP, GCM1, C12orf42, ERGIC1, LIX1, NRBF2, CXCR4, FLT3, PTPRCAP, ADGRE2, MAK, RGL4, SULF2, NR4A2, LSM2, RNF175, GLIS2, TLR1, LMNB1, TNFSF14, FXYD1, ERLIN1, RNF144B, HAL, SHOC1, DTX1, HCAR3, PROK2, ARG1, C8orf88, NFKBIZ, TNFAIP6, PRRG4, PFKFB3, FAM89B, CST7, ANXA3, AQP9, IL13RA1, FKBP9, OSM, AREG, HIPK3, NLRP3, ZYX, XRCC2, TST, MME, DGAT2, PRL, CPEB4, OSBPL1A, TMEM121B, SYCP1, PRKCD, ABCD1, ADCY4, ZNF281, ZFP36, ST6GALNAC3, TRANK1, NAMPT, SIGLEC5, IL1A, TSHZ3, PSMB5, CKAP4, CXCL16, LONRF3, POLD1, SOFU1, DHRS12, CEP19, SLC15A3, PIM3, BCL10, TCN2, TLR6, ABCA1, CCL3L3, IER3, TRPM6, TPST1, PLOD1, OSCAR, FRAT2, MMP9, MCTP1, GYG1, CXCL3, MAP3K1, C3orf62, FGF9, ADAMTSL4, CD59, DDIT4, ASPH, ANKRD22, DUSP2, TM9SF2, TREML2, ZNF438, LY6G5C, PLIN3, CLEC4E, JUN, RUBCNL, ACKR4, LILRA6, F3, MAP3K8, FOS, GAS7, TMEM45B, SIRPB2, IRS2, HPSE, CPQ, GLA, GLYATL1, KLF5, FOSL2, PDE4B, MCEMP1, TGFA, CDA, MSRB2, HYCC2, NLRP12, PTX3, BEST1, ECHDC3, GIPC1, TMEM138, TRIM21, TLR8, ACP3, CTSK, DYSF, ENTPD1, WDFY3, KCTD21, SLCO4C1, ACSL4, RSPH14, HK3, SHOX, ZFC3H1, FPR2, CXCL2, THBS1, CITED4, RHOH, NFKBIA, ZNF608, VCPKMT, VPS9D1, CA4, CARD6, LECT2, CCNJL, MCTP2, LETM2, SLC2A3, ZNF641, FADD, HECW2, PLEK, LRRC4, SERTAD3, FOSB, ZNF697, SLC22A15, CCDC17, PADI2, SPON1, IL1R1, SMIM3, MBOAT2, SLC8A1, NSUN7, NQO2, PCTP, GAGE12D, ABHD5, CT45A8, SOX9, GABARAPL1, RAB43, KRT23, HSDL2, CREM, PGLYRP1, GRB10, TRAPPC5, TLR2, TREM1, CNTNAP3B, CYSTM1, ITPRIP, MLF2, SEMA4A, MAPK13, SPATA2L, HIP1R, RNF135, KCNH7, TOM1, TLR5, PHACTR1, MOSPD2, CXCL8, H2AC14, OLAH, GADD45B, NAP1L5, PRB3, F5, SLC26A8, CXCL1, LILRA5, SEMA4B, ALKBH6, C5AR2, NDST3, TSLIG3C, IL18R1, RNPEP, TIPARP, PPCDC, CALHM2, FRAT1, RAB36, NINJ1, IL1B, TM6SF1, MSX1, PSENEN, SGK1, CR1, MGST2, SCO2, LRG1, CEBPD, CEBPA, FAR2, P2RY13, FXYD6, NLRC4, PTPRJ, MPZL2, RNF103, PTGS2, ADGRG3, PIWIL1, PFKFB2, CLEC1A, UBE2J1, THBD, QSOX1, FFAR2, SUSD1, GAGE1, MAPK14, EGR1, TP53INP2, GPAT3, SLC1A3, PRAM1, SIPA1L2, MARCKS, MTX1, PHLDA1, DCXR, TENM2, RNASE6, TMEM140, DHRS13, LRRC25, FCGR1A, ZNF467, TRIM27, HNRNPL, LPAR4, H2BC9, CCRL2, TNFAIP3, PSRC1, PDZD8, CD55, RAB32, H2BC12, DRAM1, SNX11, FAM133A, KIF1B, EPHB4, PMF1, CMTM2, CHPF2, JDP2, CISH, CEACAM1, CTRL, ADGRE3, MAP2K6, FKBP5, PELI1, MSRA, ST6GALNAC2, TIMP2, GADD45A, CCDC137, SOCS3, PLIN4, SIRPD, CCR1, TMEM120A, OVOL2, GPR132, CLDN8, TNNI2, TMEM88
Column: 12967_2022_3562_MOESM5_ESM.xls-Additional_Table_S4-GeneSymbol
Caption: and specific biological significance. As shown in Fig. 3A, the pink (r 2 = 0.**5**)  Additional file 5. Table S4. The GS values as well as corresponding p values of 519 genes in the pink, brown and cyan modules

Genes (53): XRCC2, ANXA3, MOSPD2, SHOC1, CTNNB1, LRRN1, EGR1, TMEM121B, ACSM2A, CITED4, SLC22A4, KLF5, EIF4E3, F5, CCR1, AOC2, IL18RAP, ZNF281, ZFP36, STK17B, VPS9D1, TRPM6, NECAB2, ABCA1, TST, FCAR, MGAM, CARD6, SHKBP1, CTSK, CR1, SUSD1, SLC2A14, TM9SF2, PFKFB2, MBOAT2, CPQ, GK, ADM, NFIL3, NSUN7, UBE2S, PLD4, VIM, C8orf88, PGS1, ST6GALNAC3, PRB3, MAPK13, PMF1, PLXDC2, LRG1, CPD
Column: 12967_2022_3562_MOESM7_ESM.xls-Additional_Table_S6-genes
Caption: genes identified by the LASSO regression and SVM-RFE algorithm are shown in Additional file **7**  Additional file 7. Table S6. The key genes identified by the LASSO regression and/or SVM-RFE algorithm

Paper: PMC9373395
